Source: Rummagene, which extracts columns of genes from supplementary tables. Genes are given as human symbols even where the study used another organism, and not in the table's order.

Genes (6): RLN2, C3, C4A, C6, C2, C5
Column: RA-014-D4RA00116H-s001.pdf-0-Unnamed_0

Paper: PMC10952527
